Paper: PMC4858740
Source: Rummagene, which extracts columns of genes from supplementary tables. Genes are given as human symbols even where the study used another organism, and not in the table's order.

Column: ncomms11473-s2.xls-HAdV-A18_CR1a_Library_1-Hit_name; ncomms11473-s2.xls-HAdV-B55_CR1a_Library_1-Hit_name; ncomms11473-s2.xls-HAdV-E4_CR1a_Library1-Hit_name; ncomms11473-s2.xls-HAdV-F41_CR1a_Library_1-Hit_name; ncomms11473-s2.xls-HAdV-G52_CR1a_Library_1-Hit_name; and 19 more
Caption: Supplementary Data 1Contains the raw data after statistical analysis for hit calling following the procedures described in the Methods section
Genes (797): ABHD14A, ACP6, ACVR1, ACVR1B, ADAMTSL1, ADCYAP1, ADGRE3, ADGRG1, ADGRG3, ADGRG5, ADGRL4, ADIPOQ, ADM, AGER, AGR2, AGR3, AGT, AHSG, AIF1L, ALB, ALKAL2, AMBP, AMELX, AMTN, ANG, ANGPTL2, ANGPTL3, ANGPTL4, ANGPTL6, ANGPTL7, APMAP, APOD, APP, AREG, ARTN, ASPN, ATRAID, AZGP1, B2M, B4GALT7, BAMBI, BCAN, BCL10, BDNF, BGN, BMP6, BOC, BPIFA2, BPIFB2, BSDC1, BSG, BTLA, BTN2A1, BTN2A2, BTN3A1, BTN3A2, BTN3A3, BTNL8, BTNL9, C11orf24, C19orf38, C1QTNF3, C1RL, C1orf159, C6orf15, CA9, CADM1, CADM3, CARTPT, CBLN3, CBLN4, CCL1, CCL11, CCL13, CCL14, CCL16, CCL17, CCL18, CCL19, CCL2, CCL20, CCL21, CCL22, CCL24, CCL25, CCL3L3, CCL4, CCL5, CCL7, CCL8, CCN1, CCN4, CCN5, CD14, CD164L2, CD177, CD19, CD2, CD200, CD200R1, CD226, CD244, CD27, CD274, CD276, CD28, CD300A, CD300C, CD300LB, CD300LD, CD300LF, CD300LG, CD320, CD33, CD4, CD40, CD40LG, CD48, CD55, CD58, CD5L, CD7, CD80, CD83, CD84, CD86, CD99L2, CDAN1, CDCP1, CDH16, CDH19, CDHR5, CEACAM1, CEACAM19, CEACAM20, CEACAM21, CEACAM3, CEACAM4, CEACAM5, CEACAM6, CEACAM7, CEACAM8, CER1, CES3, CFAP36, CFP, CHAD, CHGA, CHODL, CHRDL2, CHST14, CLDN2, CLEC1A, CLEC1B, CLEC2D, CLEC5A, CLEC7A, CLMP, CLSTN3, CLTRN, CLU, CNDP1, CNIH1, CNMD, CNPY3, CNPY4, CNTN2, COLEC10, COLEC11, COLEC12, CORT, CPA4, CREG1, CRELD1, CRELD2, CRIM1, CRIPTO, CRISP3, CRISPLD2, CRTAM, CSF1, CSF2RA, CSF3R, CST3, CST7, CST9L, CTHRC1, CTLA4, CTSV, CX3CL1, CXADR, CXCL1, CXCL10, CXCL11, CXCL12, CXCL14, CXCL16, CXCL17, CXCL2, CXCL3, CXCL5, CXCL6, CXCL9, CYTL1, DCD, DDOST, DDR1, DEFA3, DEFA4, DEFA5, DEFA6, DEFB1, DEFB119, DEFB127, DEFB132, DEFB4A, DHH, DHRS9, DKK2, DKK3, DKK4, DKKL1, DLK1, DLL1, DLL4, DNASE1, DPEP1, DRAXIN, DSG1, EDA2R, EDAR, EDN2, EDN3, EEF1D, EFNA1, EFNA4, EFNB1, EFNB2, EFNB3, EGF, EGFL7, EMC10, EMC7, EMCN, ENDOU, ENPP5, ENPP6, ENPP7, EPGN, EPHA4, EPHA7, EPHB1, EPHB4, EPHB6, EPOR, ERBB2, ERMAP, ERO1A, ERP27, ERP44, ESAM, ESM1, EVI2A, EVI2B, F11R, F3, F9, FAM151A, FAM174A, FAM180A, FAM3B, FCAMR, FCGRT, FCMR, FCN1, FCN3, FCRL1, FCRL2, FCRL3, FCRL4, FCRL5, FCRL6, FCRLA, FDCSP, FGF1, FGF14, FGF17, FGF19, FGF21, FGF22, FGF23, FGF6, FGF8, FGF9, FGFBP2, FGFR1, FGFR4, FGFRL1, FGL1, FIBCD1, FKBP11, FKBP14, FKBP7, FLRT1, FLRT2, FLRT3, FLT1, FLT3LG, FN1, FRZB, FSHB, FST, FSTL1, FSTL3, FSTL5, FXYD5, FZD2, GAL, GC, GDF9, GDNF, GFRA1, GFRA3, GH1, GHR, GINM1, GKN1, GLMP, GNRH1, GPA33, GPC6, GPX7, GPX8, GREM1, GSG1, GZMB, HAVCR1, HAVCR2, HBEGF, HEPACAM2, HGF, HHIPL2, HRG, HTN3, IAPP, ICAM1, ICAM3, ICOS, IFNA1, IFNA10, IFNA14, IFNA17, IFNA2, IFNA5, IFNA6, IFNA7, IFNA8, IFNB1, IFNG, IFNW1, IGF1, IGF2, IGFBP1, IGFBP3, IGFBP4, IGFBP5, IGFBP6, IGFBP7, IGFL1, IGFL3, IGFLR1, IGSF11, IGSF6, IL10, IL10RA, IL10RB, IL11, IL13RA2, IL15, IL17A, IL17B, IL17C, IL17D, IL17F, IL17RA, IL17RB, IL17RC, IL18, IL18BP, IL19, IL1A, IL1B, IL1R2, IL1RAP, IL2, IL20, IL20RA, IL20RB, IL21R, IL22, IL22RA2, IL24, IL25, IL27RA, IL2RB, IL3, IL31RA, IL33R, IL36A, IL36G, IL36RN, IL38, IL4, IL40, IL4I1, IL5, IL6, IL7, IL9, INHBB, INSL3, INSL4, INSL5, ISLR, ISLR2, ITGA10, ITM2A, ITM2B, ITM2C, IZUMO1, IZUMO4, JAM2, JAM3, JAML, KAZALD1, KIR2DL3, KIR3DL1, KIRREL2, KIRREL3, KLK11, KLK12, KLK3, KLK5, KLK8, LAIR1, LAMP2, LAYN, LBP, LCN1, LCTL, LEFTY1, LEFTY2, LEP, LILRB2, LIPG, LRIG3, LRP10, LRRC3B, LRRN1, LRRN4CL, LRRTM1, LRRTM3, LSAMP, LSR, LTA, LTB, LTBR, LUM, LUZP2, LY6D, LY6G6C, LY6G6D, LY6H, LY86, LYG1, LYNX1, LYPD2, LYPD3, LYPD5, LYPD6, LYPD6B, LYVE1, MAG, MAGT1, MAN1B1, MANSC1, MDK, MEGF10, MEGF9, MEP1A, MESD, MET, MFAP3, MFAP3L, MFAP4, MFAP5, MFGE8, MGP, MIA, MIA3, MINPP1, MLN, MME, MOG, MPZ, MPZL1, MPZL2, MPZL3, MSMB, MSRB3, MST1, MST1R, MUC15, MUC20, MUCL1, MXRA8, MYOC, MZB1, NCAM1, NCR1, NCR2, NCR3, NCSTN, NECTIN1, NECTIN2, NECTIN3, NECTIN4, NEGR1, NELL2, NETO2, NFAM1, NGFR, NLGN4X, NMU, NPC2, NPDC1, NPPB, NPTN, NPY, NRG1, NRN1, NRN1L, NRTN, NTF3, NTF4, NTM, NTNG1, NTS, NXPH3, NXPH4, OBP2B, OGN, OLFM4, OMD, OMG, ORM1, OSM, OSTM1, OTOR, PAEP, PARM1, PCDH12, PCDHGA12, PCYOX1L, PDCD1, PDGFA, PDGFC, PDGFD, PDGFRB, PDGFRL, PDYN, PEA15, PEBP4, PF4, PGC, PGF, PGLYRP1, PI16, PI3, PIGR, PIK3IP1, PILRA, PILRB, PLA2G10, PLA2G12A, PLA2G12B, PLA2G15, PLA2G2D, PLAT, PLG, PNOC, PODN, PODXL2, POGLUT1, POGLUT2, POMC, POMGNT1, PPBP, PPY, PRADC1, PRAP1, PRELP, PRG3, PRH1, PRL, PROK1, PRRT3, PRSS27, PSCA, PSG11, PSG4, PSG5, PSG7, PSPN, PTH, PTHLH, PTN, PTPRC, PVR, RCN3, REG1A, REG1B, REG3A, REG3G, REG4, RETN, RETNLB, RNASE7, RNFT2, ROBO4, ROR1, RTN4R, SARAF, SBSN, SCG3, SCG5, SCGB1A1, SCGB1D2, SCGB2A1, SCGB2A2, SCGB3A1, SCN1B, SCN2B, SCPEP1, SCRG1, SDF2L1, SEMA4A, SEMA4B, SEMA6B, SERPINA3, SERPINA5, SERPINA9, SERPINE1, SERPINE2, SERPINI1, SFRP2, SFTA2, SFTPD, SGCE, SHH, SHISA2, SHISAL2A, SIDT2, SIGLEC10, SIGLEC5, SIGLEC6, SIGLEC7, SIGLEC8, SIGLEC9, SIL1, SIRPA, SIRPB2, SIT1, SLAMF1, SLAMF6, SLAMF7, SLAMF8, SLC39A4, SLC39A6, SLITRK1, SLPI, SLURP1, SOST, SOSTDC1, SPACA3, SPAG11A, SPARC, SPESP1, SPINK6, SPINK7, SPINT1, SPINT2, SPOCK2, SPOCK3, SPON2, SPPL3, SPRY1, SRPX, SST, STC1, STC2, SUSD1, SUSD4, TAC1, TAC3, TAPBPL, TCTN3, TEK, TEX101, TEX264, TF, TFF1, TFF2, TFF3, TFPI, TGFB1, TGFB3, TGFBR2, THPO, THY1, TIE1, TIGIT, TIMP1, TINAGL1, TLR2, TLR3, TLR4, TMC2, TMED1, TMEFF2, TMEM119, TMEM207, TMEM25, TMEM81, TMEM98, TMEM9B, TMIGD1, TMIGD2, TMT1A, TMUB1, TNFRSF10A, TNFRSF10B, TNFRSF10C, TNFRSF10D, TNFRSF11B, TNFRSF13B, TNFRSF13C, TNFRSF14, TNFRSF17, TNFRSF18, TNFRSF19, TNFRSF1B, TNFRSF21, TNFRSF25, TNFRSF4, TNFRSF6B, TNFRSF8, TNFRSF9, TNFSF10, TNFSF13, TNFSF13B, TNFSF14, TNFSF15, TNFSF18, TPST1, TREM1, TREM2, TREML1, TREML4, TSKU, TWSG1, TXNDC12, TXNDC15, TYRO3, ULBP2, UNC5B, UQCC3, UTS2, VASN, VCAM1, VEGFA, VEGFC, VIT, VMO1, VSIG2, VSIG4, VSIR, VTCN1, VWC2, WFDC12, WIF1, WNT2, XCL2, YME1L1, ZDHHC11, ZG16, ZG16B

Column: ncomms11473-s2.xls-HAdV-A18_CR1a_Library_2-Hit_name; ncomms11473-s2.xls-HAdV-B55_CR1a_Library_2-Hit_name; ncomms11473-s2.xls-HAdV-F41_CR1a_Library_2-Hit_name; ncomms11473-s2.xls-HAdV-G52_CR1a_Library_2-Hit_name; ncomms11473-s2.xls-HAdV-F41_CR1b_Library_2-Hit_name; and 13 more
Caption: Supplementary Data 1Contains the raw data after statistical analysis for hit calling following the procedures described in the Methods section
Genes (1064): A2M, ACE2, ACRV1, ACVR1, ACVR1B, ACVR1C, ACVRL1, ADA2, ADAM10, ADAM11, ADAM12, ADAM15, ADAMTSL5, ADCYAP1, ADM, AFM, AGER, AGR2, AGR3, AHSG, ALB, ALCAM, AMBN, AMBP, AMD1, AMIGO2, AMY1A, AMY1C, AMY2B, ANG, ANGPTL2, ANGPTL3, ANTXR1, APCDD1, APCS, APLP1, APOA1, APOA2, APOA4, APOC1, APOC2, APOE, APOF, APOH, APP, AREG, ARMH4, ART3, ART4, ART5, ASAH1, ASGR1, ASGR2, ASIP, ASPN, ASTL, ATP1B1, AXL, AZGP1, BAMBI, BCAM, BCHE, BDNF, BGLAP, BGN, BMP10, BMP15, BMPR1A, BMPR1B, BMPR2, BOLA1, BPI, BPIFB1, BPIFB2, BST1, BST2, BTD, BTLA, BTN1A1, BTNL8, C11orf24, C11orf68, C19orf18, C19orf38, C1QA, C1QB, C1QTNF3, C1QTNF9, C1QTNF9B, C1R, C1S, C1orf198, C3, C4BPB, C5orf15, C6orf58, C7, C8G, CA11, CA12, CA14, CA4, CA6, CADM2, CALU, CAMP, CBLN2, CCDC126, CCDC134, CCDC47, CCDC80, CCK, CCL13, CCL14, CCL17, CCL19, CCL2, CCL20, CCL21, CCL22, CCL26, CCL27, CCL28, CCL3, CCL3L3, CCL4, CCL4L2, CCL5, CCL8, CCN1, CCN2, CCN4, CD164, CD180, CD1D, CD200, CD200R1L, CD207, CD24, CD274, CD300E, CD300LB, CD300LG, CD302, CD3D, CD3E, CD3G, CD4, CD44, CD46, CD47, CD48, CD5, CD52, CD55, CD59, CD5L, CD68, CD69, CD72, CD79B, CD86, CD8A, CD8B, CD93, CD96, CD99, CD99L2, CDCP1, CDH1, CDH11, CDH12, CDH13, CDH16, CDH17, CDH18, CDH20, CDH24, CDH3, CDH4, CDH5, CDH6, CDH8, CDH9, CDHR1, CDHR2, CDON, CDSN, CEACAM20, CEACAM4, CEACAM7, CELA2A, CELA3A, CFB, CFHR1, CFHR2, CFHR3, CFHR5, CFI, CGB1, CHAD, CHGB, CHI3L1, CHI3L2, CHIA, CHIT1, CHL1, CLEC10A, CLEC12A, CLEC12B, CLEC17A, CLEC2A, CLEC2B, CLEC2L, CLEC3B, CLEC4A, CLEC4D, CLEC4E, CLEC5A, CLEC7A, CLEC9A, CLPS, CLTRN, CLUL1, CNDP1, CNMD, CNTN2, CNTN3, CNTN5, CNTN6, CNTNAP2, CNTNAP4, CNTNAP5, COCH, COL15A1, COL1A2, COL3A1, COL4A5, COL8A2, COL9A1, COLEC10, COLEC11, COMP, CPA1, CPA2, CPA4, CPB1, CPB2, CPQ, CR2, CRB1, CRHBP, CRIPTO, CRISPLD2, CRP, CSF1, CSF1R, CSF2, CSF2RA, CSF2RB, CSF3, CSF3R, CSH2, CSN2, CSN3, CSPG5, CST1, CST2, CST4, CST5, CST6, CST7, CT83, CTRB2, CTRC, CTRL, CXCL10, CXCL11, CXCL12, CXCL16, CXCL2, CXCL5, CXCL6, CXCL8, CXCL9, CYTL1, CYYR1, DAG1, DCC, DCN, DCT, DDR2, DEFA3, DEFA5, DEFB104A, DEFB105A, DEFB106A, DEFB108B, DEFB110, DEFB113, DEFB114, DEFB118, DEFB119, DEFB121, DEFB132, DEFB136, DEFB4A, DHH, DKK2, DKK4, DKKL1, DLK1, DLL4, DPP4, DPP6, DRAXIN, DSC1, DSC2, DSCAM, DSG1, DSG2, DSG4, ECE1, ECM1, EDAR, EDDM3B, EDIL3, EDN2, EDN3, EFNA3, EGF, EGFLAM, EGFR, ELN, EMB, EMCN, ENDOU, ENPEP, ENPP5, ENPP6, ENTREP1, EOGT, EPCAM, EPHA2, EPHA3, EPHA4, EPHA5, EPHA6, EPHB1, EPHB2, EPHB3, EPHB4, EPO, EPPIN, EQTN, EREG, ESYT3, F10, F11, F9, FAM171A1, FAM171B, FAM187B, FAM209A, FAM209B, FAM234B, FAM3B, FAM3D, FAS, FASLG, FCAMR, FCER2, FCGR2A, FCGR2B, FCGR3B, FCN2, FCRL6, FETUB, FGF1, FGF10, FGF12, FGF13, FGF17, FGF18, FGF6, FGF9, FGFBP1, FGFBP3, FGFR1, FGFR2, FGFR3, FGL1, FIBCD1, FLRT2, FLT1, FLT3LG, FLT4, FNDC4, FOLR1, FOLR2, FOLR3, FRZB, FSHB, FST, FSTL1, FSTL5, FXYD4, FXYD5, GAL, GALP, GDF15, GDF5, GDF9, GFRA1, GFRAL, GGT1, GH1, GH2, GINM1, GKN2, GLMP, GNLY, GNRH2, GP1BA, GPC2, GPC3, GPC6, GPHA2, GPIHBP1, GPLD1, GPR15LG, GPX7, GREM1, GREM2, GRN, GUCA2A, GUCA2B, GUCY2C, GYPA, GYPC, GZMA, HAPLN4, HAVCR1, HBEGF, HEPACAM, HEPACAM2, HFE, HGF, HHIP, HHLA2, HJV, HPR, HRG, HTRA3, HTRA4, HYAL1, HYAL2, IBSP, ICAM2, ICAM3, ICOSLG, IFI30, IFNA10, IFNA13, IFNA14, IFNA16, IFNA17, IFNA2, IFNA21, IFNA4, IFNAR1, IFNAR2, IFNB1, IFNG, IFNGR2, IFNL1, IFNL2, IGDCC3, IGF1, IGF2, IGFBP1, IGFBP6, IGFL4, IGFLR1, IGSF22, IGSF8, IL10RA, IL11, IL12B, IL15, IL17B, IL17C, IL17F, IL17RB, IL17RD, IL18, IL18BP, IL18R1, IL18RAP, IL1A, IL1B, IL1R1, IL1RAP, IL1RAPL1, IL1RAPL2, IL2, IL21, IL23R, IL24, IL25, IL3, IL33, IL36A, IL36G, IL36R, IL36RN, IL38, IL4, IL40, IL4R, IL5, IL6, IL6ST, IL7, IL9, ILDR2, INHBC, INSL3, INSRR, ISLR2, ISM2, ITFG1, ITGA5, ITGB6, ITIH1, ITM2A, ITM2B, ITM2C, IZUMO4, JAG1, JAM2, JAM3, KDR, KERA, KIAA0319L, KIR2DL1, KIR2DL3, KIR2DL4, KIR2DL5A, KIR2DL5B, KIR2DS1, KIR2DS4, KIR2DS5, KIR3DL2, KIR3DL3, KIRREL1, KIRREL2, KIRREL3, KISS1, KIT, KITLG, KLK1, KLK10, KLK13, KLK3, KLK4, KLK5, KLK6, KLK7, KLK9, KLRB1, KLRC1, KLRC2, KLRD1, KLRF1, KLRG1, KLRK1, KNG1, L1CAM, LACRT, LAIR2, LAMP3, LAMP5, LAYN, LBP, LCAT, LCTL, LDLR, LDLRAD3, LEFTY1, LEFTY2, LEPR, LIF, LIFR, LILRA1, LILRA4, LILRA5, LILRA6, LILRB1, LILRB4, LILRB5, LINGO2, LIPG, LIPH, LOXL2, LPL, LRFN2, LRFN5, LRG1, LRIG1, LRIG2, LRPAP1, LRRC15, LRRC19, LRRC25, LRRC3, LRRC32, LRRC37A2, LRRC37B, LRRC4, LRRC4C, LRRC52, LRRN4, LRRTM2, LRRTM3, LRRTM4, LRTM1, LRTM2, LSR, LTA, LTAP1, LTBR, LUM, LY6G6F, LY6H, LY6K, LY86, LY9, LYG2, LYPD6B, LYSMD3, LYVE1, LYZ, LYZL2, LYZL4, LYZL6, MAG, MAGEA4, MANF, MANSC1, MBL2, MCAM, MCEMP1, MDGA2, MEGF10, MELTF, MEP1A, MEP1B, MESD, MFAP3, MFGE8, MFRP, MIA, MICB, MIEF2, MILR1, MLN, MME, MMP1, MMP10, MMP12, MMP13, MMP15, MMP16, MMP2, MMP20, MMP7, MMP8, MMP9, MPIG6B, MPL, MSLN, MSMB, MSR1, MSRA, MSTN, MUC15, MYOC, NAALAD2, NAPSA, NBL1, NCAM1, NCAM2, NCR1, NCR2, NCSTN, NDP, NELL1, NELL2, NETO1, NETO2, NFASC, NGF, NGFR, NID2, NLGN1, NMU, NOG, NPDC1, NPHS1, NPPB, NPY, NRCAM, NRG4, NRP2, NRXN1, NT5E, NTF3, NTF4, NTN1, NTNG1, NTNG2, NTRK1, NTRK2, NTRK3, NTS, NXPH1, NXPH2, NXPH4, OBP2A, ODAM, ODAPH, OGN, OLFM3, OMD, OOSP2, OPCML, ORM1, ORM2, OSM, OSMR, OTOL1, OTOR, PAEP, PATE1, PCDH10, PCDH11X, PCDH11Y, PCDH12, PCDH17, PCDH18, PCDH19, PCDH9, PCDHB1, PCDHB14, PCDHB4, PCDHB9, PCDHGA11, PCOLCE, PDCD1LG2, PDGFA, PDGFC, PDGFD, PDGFRL, PDYN, PECAM1, PENK, PF4, PGA3, PGC, PGF, PIANP, PIGR, PIP, PLA2G12A, PLA2G12B, PLA2G15, PLA2G1B, PLA2G2A, PLA2G2D, PLA2G2E, PLA2G7, PLAC9, PLAT, PLAU, PLAUR, PLB1, PLG, PLVAP, PLXDC1, PLXDC2, PLXNB2, PMCH, PMEL, PNLIP, PNLIPRP2, PODXL, PON1, POSTN, PRADC1, PRAP1, PRELP, PRG2, PRH2, PRL, PRLR, PRND, PRNP, PROCR, PROK1, PROS1, PRRG3, PRRG4, PRSS1, PRSS37, PRSS55, PRSS58, PRSS8, PRTG, PRTN3, PSG1, PSG11, PSG3, PSG6, PSG9, PTGDS, PTGFRN, PTH, PTHLH, PTK7, PTPRA, PTPRG, PTPRH, PTPRK, PTPRM, PTPRO, PTPRR, PTPRT, PVRIG, PYY, QPCT, QRFP, RAET1E, RAET1L, RARRES1, RARRES2, RBP4, RECK, REG3G, REG4, RELT, RET, RGMB, RHEX, RLN3, ROBO1, ROBO2, ROBO4, ROR1, ROR2, RSPO3, SAA1, SAA2, SAA4, SCARB1, SCGB1C1, SCGB1D4, SCGB2A1, SCGB3A1, SCGB3A2, SCN3B, SCN4B, SCPEP1, SCT, SDC1, SDC2, SDC4, SECTM1, SELE, SELL, SELP, SELPLG, SEMA3C, SEMA3E, SEMA3F, SEMA3G, SEMA4A, SEMA4D, SEMA4G, SEMA5A, SEMA6A, SEMA6B, SEMA6C, SEMA6D, SEMG1, SEMG2, SERPINA1, SERPINA12, SERPINA4, SERPINA6, SERPINA7, SERPINB2, SERPINC1, SERPIND1, SERPINE2, SERPINF1, SERPINF2, SERPING1, SERPINI2, SFRP1, SFRP4, SFTPA1, SFTPA2, SGCA, SHISA3, SHISA4, SIGLEC10, SIGLEC11, SIGLEC15, SIGLEC5, SIGLEC6, SIGLEC7, SIRPA, SIRPD, SIRPG, SLITRK3, SLITRK4, SLITRK5, SLITRK6, SLPI, SLURP1, SMIM14, SMIM21, SMIM8, SMOC1, SMOC2, SMR3A, SMR3B, SOST, SOSTDC1, SPACA1, SPACA3, SPACA5, SPARC, SPARCL1, SPINK1, SPINK14, SPINK2, SPINK7, SPINK9, SPINT2, SPN, SPOCK1, SPON1, SPP1, SPX, SRGN, SST, STATH, SUSD2, SUSD4, TAC1, TAFA1, TAFA2, TAFA3, TAFA4, TAFA5, TARM1, TCN1, TCP11, TCTN2, TECTB, TEX101, TEX264, TF, TFF2, TFPI2, TFRC, TGFA, TGFB2, TGFB3, TGFBI, TGFBR1, TGFBR3, TGOLN2, THBS4, THY1, TIMD4, TIMP2, TIMP4, TLR1, TLR2, TLR3, TMEFF1, TMEM108, TMEM123, TMEM130, TMEM132D, TMEM154, TMEM167A, TMEM190, TMEM207, TMIE, TMPRSS11D, TMPRSS11F, TMX4, TNFAIP6, TNFRSF10A, TNFRSF10C, TNFRSF10D, TNFRSF11A, TNFRSF12A, TNFRSF1A, TNFRSF21, TNFRSF9, TNFSF14, TNFSF15, TNFSF18, TNFSF8, TNFSF9, TPBG, TPSAB1, TREM1, TREML2, TRH, TSLP, TTR, TWSG1, TYRP1, UCN2, ULBP1, UNC5C, UNC5D, UPK3BL1, UTS2, UTS2B, VCAN, VEGFA, VEGFB, VEGFC, VIT, VLDLR, VMO1, VNN1, VSIG1, VSIG10, VSIR, VSTM1, VSTM2A, VSTM2L, VTCN1, VTN, VWC2, WBP1, WFDC10A, WFDC11, WFDC12, WFDC2, WFIKKN2, XCL1, XCL2, XPNPEP2, XXYLT1, ZPLD1

Column: ncomms11473-s2.xls-HAdV-E4_CR1a_Library_2-Hit_name; ncomms11473-s2.xls-HAdV-A18_CR1b_Library_2-Hit_name; ncomms11473-s2.xls-HAdV-B55_CR1b_Library_2-Hit_name; ncomms11473-s2.xls-HAdV-E3_CR1d_Library_2-Hit_name; ncomms11473-s2.xls-HAdV-D30_CR1g_Library_2-Hit_name; and 1 more
Caption: Supplementary Data 1Contains the raw data after statistical analysis for hit calling following the procedures described in the Methods section
Genes (933): A2M, ACRV1, ACVR1, ACVR1B, ACVR1C, ACVRL1, ADA2, ADAM11, ADAM12, ADAM15, ADAMTSL5, ADCYAP1, ADM, AFM, AGER, AGR2, AGR3, AHSG, ALB, ALCAM, AMBN, AMBP, AMD1, AMIGO2, AMY1A, AMY1C, AMY2B, ANGPTL2, ANGPTL3, ANTXR1, APCS, APOA1, APOA2, APOA4, APOC1, APOC2, APOE, APOF, APOH, APP, AREG, ART3, ART4, ART5, ASAH1, ASGR1, ASGR2, ASIP, ASPN, ASTL, ATP1B1, AXL, AZGP1, BAMBI, BCHE, BDNF, BGLAP, BGN, BMP10, BMP15, BMPR1A, BMPR2, BOLA1, BPI, BPIFB1, BPIFB2, BST1, BST2, BTD, BTLA, BTN1A1, BTNL8, C11orf24, C11orf68, C19orf18, C19orf38, C1QA, C1QB, C1QTNF3, C1QTNF9, C1QTNF9B, C1R, C1S, C1orf198, C4BPB, C5orf15, C6orf58, C7, C8G, CA11, CA12, CA14, CA4, CA6, CADM2, CALU, CAMP, CBLN2, CCDC126, CCDC134, CCK, CCL13, CCL14, CCL17, CCL19, CCL2, CCL20, CCL21, CCL22, CCL26, CCL27, CCL28, CCL3, CCL3L3, CCL4, CCL4L2, CCL5, CCL8, CCN1, CCN2, CCN4, CD164, CD180, CD200R1L, CD207, CD24, CD300E, CD300LB, CD300LG, CD302, CD3D, CD3E, CD3G, CD44, CD46, CD48, CD5, CD55, CD59, CD5L, CD68, CD69, CD72, CD79B, CD86, CD8A, CD8B, CD93, CD99, CDCP1, CDH11, CDH12, CDH13, CDH16, CDH17, CDH18, CDH24, CDH3, CDH4, CDH5, CDH6, CDH8, CDHR2, CDON, CDSN, CEACAM20, CEACAM7, CELA2A, CELA3A, CFB, CFHR1, CFHR2, CFHR3, CFHR5, CFI, CGB1, CHAD, CHGB, CHI3L1, CHI3L2, CHIA, CHIT1, CHL1, CLEC10A, CLEC12A, CLEC12B, CLEC2A, CLEC2B, CLEC2L, CLEC3B, CLEC4A, CLEC4D, CLEC4E, CLEC5A, CLEC7A, CLEC9A, CLPS, CLTRN, CLUL1, CNDP1, CNMD, CNTN6, CNTNAP2, COCH, COL15A1, COL1A2, COL3A1, COL8A2, COL9A1, COLEC10, COLEC11, COMP, CPA1, CPA2, CPA4, CPB1, CPB2, CPQ, CR2, CRB1, CRHBP, CRIPTO, CRISPLD2, CSF1, CSF1R, CSF2, CSF2RA, CSF2RB, CSF3, CSF3R, CSH2, CSN2, CSN3, CST1, CST2, CST4, CST5, CST6, CST7, CT83, CTRB2, CTRC, CTRL, CXCL11, CXCL12, CXCL2, CXCL5, CXCL6, CXCL8, CXCL9, CYTL1, CYYR1, DAG1, DCC, DCN, DCT, DDR2, DEFA3, DEFA5, DEFB104A, DEFB105A, DEFB106A, DEFB108B, DEFB110, DEFB114, DEFB118, DEFB119, DEFB121, DEFB136, DEFB4A, DHH, DKK2, DKK4, DKKL1, DLK1, DPP4, DRAXIN, DSC2, DSG1, DSG2, DSG4, ECM1, EDAR, EDDM3B, EDIL3, EDN2, EDN3, EFNA3, EGF, EGFLAM, EGFR, ELN, EMB, EMCN, ENDOU, ENPP6, ENTREP1, EOGT, EPCAM, EPHA2, EPHA3, EPHA4, EPHA6, EPHB1, EPHB2, EPHB3, EPHB4, EPO, EPPIN, EQTN, EREG, F10, F11, F9, FAM171B, FAM209A, FAM234B, FAM3B, FAM3D, FAS, FASLG, FCAMR, FCER2, FCGR2A, FCGR2B, FCGR3B, FCN2, FCRL6, FETUB, FGF1, FGF10, FGF12, FGF13, FGF17, FGF18, FGF6, FGF9, FGFBP1, FGFBP3, FGFR1, FGFR2, FGFR3, FGL1, FIBCD1, FLRT2, FLT1, FLT3LG, FLT4, FNDC4, FOLR1, FOLR2, FOLR3, FRZB, FSHB, FST, FSTL1, FSTL5, FXYD4, FXYD5, GAL, GALP, GDF15, GDF5, GDF9, GFRA1, GFRAL, GGT1, GH1, GH2, GINM1, GKN2, GLMP, GNLY, GNRH2, GP1BA, GPC2, GPC3, GPC6, GPHA2, GPIHBP1, GPX7, GREM1, GREM2, GRN, GUCA2A, GUCA2B, GYPA, GYPC, GZMA, HAPLN4, HAVCR1, HBEGF, HEPACAM, HEPACAM2, HGF, HHIP, HHLA2, HPR, HRG, HTRA3, HTRA4, HYAL1, HYAL2, ICAM2, ICAM3, ICOSLG, IFI30, IFNA10, IFNA13, IFNA14, IFNA17, IFNA2, IFNA21, IFNA4, IFNAR2, IFNB1, IFNG, IFNGR2, IFNL1, IFNL2, IGDCC3, IGF1, IGF2, IGFBP1, IGFBP6, IGFL4, IGFLR1, IGSF22, IGSF8, IL10RA, IL11, IL12B, IL15, IL17B, IL17C, IL17F, IL17RB, IL17RD, IL18, IL18BP, IL18R1, IL18RAP, IL1A, IL1B, IL1R1, IL1RAP, IL1RAPL1, IL1RAPL2, IL2, IL21, IL24, IL25, IL3, IL33, IL36A, IL36G, IL36R, IL36RN, IL38, IL4, IL4R, IL5, IL6, IL7, IL9, ILDR2, INHBC, INSL3, INSRR, ISLR2, ITFG1, ITGA5, ITGB6, ITM2A, ITM2B, ITM2C, JAG1, KDR, KERA, KIR2DL1, KIR2DL3, KIR2DL4, KIR2DL5A, KIR2DS4, KIR3DL2, KIR3DL3, KIRREL2, KIRREL3, KISS1, KIT, KITLG, KLK1, KLK10, KLK13, KLK4, KLK5, KLK6, KLK7, KLK9, KLRC1, KLRC2, KLRD1, KLRF1, KLRG1, KLRK1, KNG1, L1CAM, LACRT, LAIR2, LAMP3, LAMP5, LAYN, LBP, LCAT, LCTL, LDLRAD3, LEFTY1, LEFTY2, LEPR, LIF, LILRA1, LILRA4, LILRA5, LILRA6, LILRB1, LILRB4, LILRB5, LINGO2, LIPG, LIPH, LOXL2, LPL, LRFN2, LRFN5, LRG1, LRIG2, LRPAP1, LRRC15, LRRC19, LRRC25, LRRC3, LRRC32, LRRC37B, LRRC4, LRRC4C, LRRTM2, LRRTM3, LRRTM4, LRTM1, LRTM2, LSR, LTA, LTAP1, LTBR, LUM, LY6G6F, LY6H, LY6K, LY86, LYG2, LYPD6B, LYSMD3, LYVE1, LYZ, LYZL2, LYZL4, LYZL6, MAG, MAGEA4, MANF, MANSC1, MBL2, MCAM, MCEMP1, MEGF10, MEP1A, MEP1B, MESD, MFAP3, MFGE8, MFRP, MIA, MICB, MIEF2, MILR1, MLN, MME, MMP1, MMP10, MMP12, MMP13, MMP15, MMP2, MMP20, MMP7, MMP8, MMP9, MPIG6B, MSLN, MSRA, MSTN, MUC15, MYOC, NAPSA, NBL1, NCAM1, NCAM2, NCR1, NCR2, NCSTN, NDP, NELL1, NETO1, NETO2, NFASC, NGF, NGFR, NID2, NLGN1, NMU, NOG, NPDC1, NPPB, NPY, NRCAM, NRG4, NRXN1, NT5E, NTF3, NTF4, NTN1, NTNG1, NTNG2, NTRK2, NTRK3, NTS, NXPH1, NXPH2, NXPH4, OBP2A, ODAPH, OGN, OLFM3, OMD, OOSP2, OPCML, ORM1, ORM2, OSM, OSMR, OTOR, PAEP, PATE1, PCDH10, PCDH12, PCDH17, PCDH18, PCDH19, PCDH9, PCDHB9, PCDHGA11, PCOLCE, PDCD1LG2, PDGFA, PDGFC, PDGFD, PDGFRL, PDYN, PECAM1, PENK, PF4, PGA3, PGC, PGF, PIANP, PIGR, PIP, PLA2G12A, PLA2G12B, PLA2G15, PLA2G1B, PLA2G2A, PLA2G2D, PLA2G2E, PLA2G7, PLAC9, PLAT, PLAU, PLAUR, PLB1, PLVAP, PLXDC1, PLXDC2, PLXNB2, PMCH, PMEL, PNLIP, PNLIPRP2, PODXL, PON1, POSTN, PRADC1, PRAP1, PRELP, PRG2, PRH2, PRL, PRLR, PRND, PRNP, PROCR, PRRG4, PRSS1, PRSS37, PRSS55, PRSS58, PRSS8, PRTN3, PSG1, PSG11, PSG3, PSG6, PSG9, PTGDS, PTGFRN, PTH, PTHLH, PTK7, PTPRA, PTPRG, PTPRH, PTPRK, PTPRM, PTPRO, PTPRR, PTPRT, PYY, QPCT, QRFP, RAET1E, RAET1L, RARRES1, RARRES2, RBP4, REG3G, REG4, RELT, RET, RGMB, RHEX, RLN3, ROBO1, ROBO2, ROBO4, ROR2, RSPO3, SAA1, SAA2, SAA4, SCARB1, SCGB1C1, SCGB1D4, SCGB2A1, SCGB3A1, SCGB3A2, SCN3B, SCPEP1, SCT, SDC1, SDC2, SDC4, SECTM1, SELE, SELL, SELPLG, SEMA3C, SEMA3E, SEMA3F, SEMA4A, SEMA4D, SEMA4G, SEMA5A, SEMA6B, SEMA6C, SEMA6D, SEMG1, SEMG2, SERPINA1, SERPINA12, SERPINA4, SERPINA6, SERPINA7, SERPINB2, SERPINC1, SERPIND1, SERPINE2, SERPINF1, SERPINF2, SERPING1, SERPINI2, SFRP1, SFRP4, SFTPA2, SGCA, SHISA3, SHISA4, SIGLEC11, SIGLEC15, SIGLEC16, SIGLEC5, SIGLEC7, SIRPD, SIRPG, SLITRK3, SLITRK4, SLITRK5, SLITRK6, SLPI, SLURP1, SMIM14, SMIM8, SMOC1, SMOC2, SMR3A, SMR3B, SOST, SOSTDC1, SPACA1, SPACA3, SPARC, SPARCL1, SPINK1, SPINK14, SPINK2, SPINK7, SPINK9, SPINT2, SPN, SPOCK1, SPON1, SPP1, SPX, SRGN, SST, STATH, SUSD2, SUSD4, TAC1, TAFA1, TAFA2, TAFA3, TAFA4, TCN1, TCP11, TEX101, TF, TFF2, TFPI2, TFRC, TGFB2, TGFB3, TGFBI, TGFBR1, TGFBR3, TGOLN2, THBS4, THY1, TIMD4, TIMP2, TIMP4, TLR1, TMEFF1, TMEM108, TMEM130, TMEM132D, TMEM154, TMEM167A, TMEM190, TMEM207, TMIE, TMPRSS11D, TMX4, TNFAIP6, TNFRSF10A, TNFRSF10C, TNFRSF10D, TNFRSF11A, TNFRSF1A, TNFRSF21, TNFSF14, TNFSF15, TNFSF18, TNFSF8, TNFSF9, TPSAB1, TREM1, TREML2, TRH, TSLP, TTR, TWSG1, TYRP1, UCN2, ULBP1, UNC5C, UNC5D, UTS2, UTS2B, VCAN, VEGFA, VEGFB, VEGFC, VIT, VLDLR, VMO1, VNN1, VSIG1, VSIG10, VSIR, VSTM1, VSTM2A, VSTM2L, VTCN1, VTN, VWC2, WBP1, WFDC10A, WFDC11, WFDC2, WFIKKN2, XCL1, XCL2, ZPLD1
